Gene lists read by software from the paper's tables and supplementary files (Rummagene). Names were converted to human gene symbols, whatever the organism studied; row order is not kept.

Genes (25): ADAMTS6, AKT1, AMPD3, CPSF1, CPSF4, DDX6, DNAAF3, DONSON, EIPR1, FASN, GMPR2, INPP5B, NAA50, NXF1, PABPC1, PCSK5, PDGFRA, PSMB10, SF3B2, TCTN2, TFAP2C, TGFB2, TTLL6, USP54, ZNF577
Column: 41467_2020_16140_MOESM8_ESM.xlsx-Fig_5A-genename; 41467_2020_16140_MOESM5_ESM.xlsx-Sheet1-genename; 41467_2020_16140_MOESM7_ESM.xlsx-Sheet1-md-LED
Caption: Six biological replicates of NS**1**  Supplementary Data 1

Genes (231): ACIN1, ALYREF, APPL1, AQR, AR, BCAS2, BUD13, BUD31, BZW1, CACTIN, CD2BP2, CDC40, CDC5L, CDK12, CFAP20, CHERP, CIRBP, CNOT1, CPSF1, CPSF2, CPSF3, CPSF4, CPSF6, CRNKL1, CSTF1, CSTF2, CSTF3, CTNNBL1, CTTN, CWC15, CWC22, CWC27, DCP1A, DCP2, DDX17, DDX23, DDX39B, DDX3X, DDX41, DDX42, DDX46, DDX5, DHX15, DHX16, DHX35, DHX38, DHX8, DHX9, DNAJC8, DYNC1H1, EDC3, EDC4, EFTUD2, EIF4A3, EIF4ENIF1, ESS2, FANCD2, FANCI, FIP1L1, FOXO1, FRG1, GCN1, GNA13, GPATCH1, HAX1, HDAC3, HMG20B, HNRNPA1, HNRNPA2B1, HNRNPA3, HNRNPC, HNRNPF, HNRNPH1, HNRNPK, HNRNPM, HNRNPR, HNRNPU, HSP90AA1, HSPA8, HSPD1, HTATSF1, IGF2BP3, IK, ILF2, ISY1, LSM2, LSM3, LSM4, LSM6, LSM7, LUC7L3, MAGOH, MFAP1, MOV10, MTREX, NCBP1, NCBP2, NOS3, NQO2, NUDT21, PABPC1, PAXBP1, PDCD7, PHF5A, PHLPP1, PHLPP2, PLRG1, PNN, PPIE, PPIH, PPIL1, PPIL2, PPIL3, PPM1D, PPM1G, PPP1CA, PPWD1, PRKDC, PRP4K, PRPF18, PRPF19, PRPF3, PRPF31, PRPF4, PRPF40A, PRPF6, PRPF8, PTPN11, PUF60, RALY, RBM15, RBM17, RBM22, RBM25, RBM39, RBM8A, RBMX, RNPC3, RNPS1, SART1, SCAF8, SF1, SF3A1, SF3A2, SF3A3, SF3B1, SF3B3, SF3B4, SF3B5, SF3B6, SFI1, SFPQ, SLU7, SMNDC1, SMU1, SNRNP200, SNRNP25, SNRNP27, SNRNP35, SNRNP40, SNRNP48, SNRNP70, SNRPA, SNRPA1, SNRPB, SNRPB2, SNRPC, SNRPD1, SNRPD2, SNRPD3, SNRPE, SNRPF, SNRPG, SNU13, SNW1, SNX1, SNX2, SNX4, SPEN, SRRM1, SRRM2, SRRT, SRSF1, SRSF11, SRSF2, SRSF3, SRSF4, SRSF5, SRSF6, SRSF7, SRSF9, SYF2, SYMPK, SYNCRIP, TCERG1, TCF4, TCL1A, TFIP11, THOC1, THOC2, THOC3, THOC5, THOC6, THOC7, TOP2A, TRA2B, TRAP1, TRIR, TXNL4A, U2AF1, U2AF2, U2SURP, UPF1, UPF2, UPF3A, UPF3B, USP1, USP39, VIRMA, WBP11, WDFY2, WDR48, WDR83, WTAP, XAB2, YBX1, ZCCHC8, ZCRB1, ZMAT5, ZNF207, ZRSR2
Column: 41467_2020_16140_MOESM7_ESM.xlsx-Sheet1-md-LED_CorumExpand
Caption: from the CORUM database that included our 25 interactors, increasing the data set to 2**3**  Supplementary Data 3

Genes (252): ACIN1, ACTG1, ADAR, AGL, ALDOA, ALMS1, ALYREF, ANXA2, ATG5, BANP, BASP1, BCAS2, BSCL2, CALR, CAPRIN1, CAVIN1, CBX3, CCAR2, CCDC12, CCT6B, CDC40, CENPC, CETN2, CHTOP, CPS1, CPSF1, CPSF2, CPSF3, CPSF4, CRK, CRKL, CSTF2, CSTF3, CWC15, DAP3, DCAF7, DDX1, DDX17, DDX5, DDX56, DHX15, DHX30, DHX9, DKC1, DLG4, DRC7, DSCAML1, DUS2, EEF1A1, EEF1B2, EEF1D, EEF1G, EEF2, EFHD1, EIF4A3, EIF4B, ELAVL1, ELAVL4, ENY2, ERBIN, ERH, ESS2, FAT4, FIP1L1, FLNA, FLNB, FLNC, FUBP3, FUS, FXR2, GIPC1, GLYR1, GMEB1, GOPC, GPS2, H1-10, H1-2, H2AJ, HADHB, HECTD4, HM13, HNRNPA2B1, HNRNPA3, HNRNPAB, HNRNPC, HNRNPCL1, HNRNPD, HNRNPF, HNRNPH3, HNRNPK, HNRNPL, HNRNPM, HNRNPR, HNRNPU, HNRNPUL2, HSD17B10, HSPB8, IGF2BP1, IGF2BP2, IGF2BP3, ILF2, ILF3, INTS11, IRS4, ISY1, KCTD6, KEAP1, KHDRBS3, KIAA1143, KIF11, KPNA3, LDHB, LENG8, LMNA, LNX2, LYPLA1, MAPK9, MATR3, MCM3AP, MIF, MMAB, MOV10, MTAP, MYH10, MYH14, MYH9, MYL6, MYO1C, NBPF8, NEFH, NISCH, NKRF, NPM1, NXF1, NXT1, OGT, P4HA1, P4HB, PABPC1, PABPC4, PABPN1, PCBP1, PCBP2, PCBP3, PCID2, PDZD2, PFDN2, PGAM1, PGAM2, PGAM4, PGK1, PHF5A, PIAS3, PIK3CB, PIK3R1, PIK3R2, PIK3R3, PLRG1, POLR3F, PPIA, PPIE, PPM1B, PPP1CA, PPP1CB, PPP1CC, PPP1R3A, PRDX6, PRKRA, PRPF19, PRPF31, PRPF39, PRPF8, PTBP1, PTMA, PTPN11, PYGL, RAI14, RALY, RBM3, RBMX, RGS11, RIGI, RPL14, RPL15, RPL17, RPL23A, RPL26, RPL3, RPL35, RPLP2, RPS12, RPS14, RPS15, RPS17, RPS19, RPS21, RSBN1L, RTCB, RTRAF, SAC3D1, SAFB, SAFB2, SASH1, SCRIB, SDHB, SF3B2, SFPQ, SLC25A1, SLC2A12, SNRNP200, SNRPA1, SNRPB, SNRPB2, SNRPD2, SNTB2, SNW1, SON, SP100, SPAG1, SPEM1, SRP14, SRRM2, SRSF2, SRSF3, SRSF5, SRSF6, SRSF7, SSB, STAU1, STAU2, STRBP, STX5, SYNCRIP, TAF15, TARBP2, THRAP3, TIMM23B, TIMM50, TNFAIP8, TNNI3, TRA2B, TSLIG3A, UBE2I, UPF1, WDR33, WDR6, ZC3H11A, ZMAT3, ZMAT4, ZMYM2, ZNF346, ZYX
Column: 41467_2020_16140_MOESM7_ESM.xlsx-Sheet1-Literature
Caption: from the CORUM database that included our 25 interactors, increasing the data set to 2**3**  Supplementary Data 3

Paper: PMC7229031
